Gene lists read by software from the paper's tables and supplementary files (Rummagene). Names were converted to human gene symbols, whatever the organism studied; row order is not kept.

Genes (12): BBS9, C12orf57, C2, C3, C4A, C5, C6, C7, C9, PLAC8, SUPT20H, TBL1XR1
Column: igaf090_supplementary_data.docx-0-Abbreviation

Genes (6): C12orf57, C3, C4A, C5, C7, C9
Column: igaf090_supplementary_data.docx-11-Chapter

Genes (6): C2, C3, C4A, C5, C9, SUPT20H
Column: igaf090_supplementary_data.docx-12-Chapter

Paper: PMC12596493
